Source: Rummagene, which extracts columns of genes from supplementary tables. Genes are given as human symbols even where the study used another organism, and not in the table's order.

Genes (6): ST7, CD82, DENND2B, MMP11, SDCBP, CRYBG1
Column: media-2.tsv--Supplementary_Tables
Caption: for our workflows. We performed three types of assemblies using different combinations of data (**Supp. Table 1**)

Paper: PMC10327048
